Paper: PMC2857956
Source: Rummagene, which extracts columns of genes from supplementary tables. Genes are given as human symbols even where the study used another organism, and not in the table's order.

Column: 1471-2148-9-207-S2.xls-Clean-Human_Associated_Gene_Name
Caption: families with conserved synteny across the GATA loci. We first described genes syntenic with GATA1**2**  Additional file 2Table of GATA123 syntenic genes. ENSEMBL Gene IDs, chromosomal location, and gene start is given for the human gene for each gene included in the GATA123 paralogous region, as well as the human paralog, annotations, and orthologs annotations in seven vertebrate species  Click here for file
Genes (413): ABHD14A, ABHD14B, ABTB1, ACAD9, ACBD7, ACY1, ADCY5, ADIPOR1, ADORA1, ALAS1, ALDH1L1, AMIGO3, AMT, ANKRD16, APEH, ARAF, ARHGEF11, ARHGEF3, ARIH2, ARL8A, ASB13, ATP2B4, ATP5F1C, ATP6AP1, AVPR1B, BAP1, BEND7, BSN, BTG2, C1QL3, C1orf116, C1orf74, C3orf18, C3orf22, C3orf62, C4BPA, CACNA1E, CACNA1F, CACNA1S, CACNA2D2, CALML3, CALML5, CAMK1, CAMK1D, CAMK1G, CAMKV, CAMP, CCDC120, CCDC14, CCDC22, CCDC3, CCDC51, CCDC71, CD34, CD46, CD55, CDC123, CDC25A, CDHR4, CDK16, CDK18, CDNF, CELF2, CELSR3, CFAP100, CFP, CHCHD6, CHI3L1, CHIT1, CHST13, CHST7, CISH, CNBP, CNTN2, COL7A1, COPG1, CR1L, CR2, CTSE, CYB561D2, CYB5R1, DAG1, DALRD3, DCAF1, DCLRE1C, DHTKD1, DNAH1, DNAJB8, DNASE1L1, DOCK3, DSTYK, DUSP7, DUSP9, DYRK3, EBP, ECHDC3, EEFSEC, EFCC1, ELF3, ELK1, ELK4, EMD, ERAS, ETNK2, FAM107B, FAM171A1, FAM50A, FBH1, FBXW12, FCAMR, FCMR, FLNA, FMOD, FOXP3, FRMD4A, FTSJ1, G0S2, GATA1, GATA2, GATA3, GDI1, GDI2, GLOD5, GLT8D1, GLYCTK, GMPPB, GNAI2, GNAT1, GNL3, GOLT1A, GP9, GPKOW, GPR37L1, GPR62, GPX1, GRIPAP1, GRM2, GSK3B, H1-10, HACD1, HACD2, HDAC6, HEG1, HEMK1, HHAT, HIPK1, HMCES, HSD11B1, HSPA14, HYAL1, HYAL2, HYAL3, IFRD2, IFT122, IHO1, IKBKE, IL10, IL15RA, IL19, IL20, IL24, IL2RA, IMPDH2, INKA1, IP6K1, IP6K2, IPO9, IQCF1, IQCF5, IRF6, ISY1, ITGA8, ITGB5, ITIH1, ITIH2, ITIH3, ITIH4, ITIH5, ITIH6, JADE3, KALRN, KBTBD12, KCND1, KCNH1, KDM5B, KIN, KLF15, KLHDC8A, KLHDC8B, KLHL12, LAMB2, LAMB3, LAX1, LEMD1, LGR6, LGTN, LMOD1, LPGAT1, LRRN2, LSMEM2, MAGIX, MANF, MAP4, MAPKAPK2, MAPKAPK3, MBD4, MCM10, MCM2, MDM4, MECP2, MEIG1, MGLL, MINDY3, MON1A, MST1, MST1R, MUC13, MYBPH, MYLK, MYOG, NAV1, NCKIPSD, NDUFAF3, NDUFB11, NEK2, NEK4, NET1, NFASC, NICN1, NISCH, NME6, NMT2, NPRL2, NT5DC2, NUAK2, NUCKS1, NUDT5, OLAH, OPN1LW, OPN1MW, OPN1MW2, OPTC, OPTN, OSBPL11, OTUD5, P4HTM, PARP3, PBRM1, PCBP4, PCSK1N, PFKFB1, PFKFB2, PFKFB3, PFKFB4, PHF7, PHYH, PIGR, PIK3C2B, PIM2, PLEKHA6, PLP2, PLXNA1, PLXNA2, PLXNA3, PLXNB1, PLXND1, PM20D1, PNCK, POC1A, PODXL2, PORCN, PPFIA4, PPM1M, PPP1R12B, PPP1R15B, PQBP1, PRAF2, PRELP, PRICKLE3, PRKAR2A, PRKCQ, PROSER2, PRPF18, PTER, PTPN7, QRICH1, RAB29, RAB43, RAB7A, RABIF, RAD54L2, RASSF1, RASSF5, RBBP5, RBM10, RBM17, RBM3, RBM5, RBM6, RCOR3, RD3, REN, RGN, RHO, RHOA, RNF123, RNPEP, ROPN1, ROPN1B, RP2, RPN1, RPP38, RRP9, RSU1, RUMY1, RUVBL1, SEC61A1, SEC61A2, SEMA3B, SEMA3F, SEMA3G, SEPHS1, SERTAD4, SFMBT1, SFMBT2, SHISA4, SHISA5, SLC12A8, SLC25A20, SLC26A9, SLC30A1, SLC35A2, SLC38A3, SLC38A5, SLC41A1, SLC41A3, SLC45A3, SLC60A1, SLC9A7, SNX4, SOX13, SPACA5, SPACA5B, SPCS1, SRGAP2, ST8SIA6, STAB1, STIMATE, SUV39H1, SUV39H2, SYN1, SYP, SYT14, SYT2, TAF3, TASOR2, TBC1D25, TCTA, TEX264, TEX28, TFE3, TIMM17A, TIMM17B, TIMP1, TKTL1, TLR9, TMCC1, TMCC2, TMEM115, TMEM183A, TMEM81, TMEM89, TNNC1, TPRA1, TRAF3IP3, TRAF5, TRAIP, TRDMT1, TREX1, TUBAL3, TUSC2, TWF2, TXNRD3, UBA1, UBA7, UBE2T, UCMA, UCN2, UCN3, UMPS, UPF2, UQCRC1, UROC1, USP11, USP19, USP4, USP6NL, UTP25, UXT, VIM, WAS, WASF2, WDR13, WDR45, WDR6, WDR82, YOD1, ZC3H11A, ZCCHC13, ZMYND10, ZNF148, ZNF182, ZXDC

Column: 1471-2148-9-207-S2.xls-Clean-Human_Ensembl_Gene_ID
Genes (404): ABHD14A-ACY1, ABHD14B, ABTB1, ACAD9, ACBD7, ADCY5, ADIPOR1, ADORA1, ALAS1, ALDH1L1, AMIGO3, AMT, ANKRD16, APEH, ARAF, ARHGEF11, ARHGEF3, ARIH2, ARL8A, ASB13, ATP2B4, ATP5F1C, ATP6AP1, ATRIP, AVPR1B, BAP1, BEND7, BSN, BTG2, C1QL3, C1orf116, C1orf74, C3orf18, C3orf22, C3orf62, C4BPA, CACNA1E, CACNA1F, CACNA1S, CACNA2D2, CALML3, CALML5, CAMK1, CAMK1D, CAMK1G, CAMKV, CAMP, CCDC120, CCDC14, CCDC22, CCDC3, CCDC51, CCDC71, CD34, CD46, CD55, CDC123, CDC25A, CDHR4, CDK16, CDK18, CDNF, CELF2, CELSR3, CFAP100, CFP, CHCHD6, CHI3L1, CHIT1, CHST13, CHST7, CISH, CNBP, CNTN2, COL7A1, COPG1, CR1L, CR2, CTSE, CYB561D2, CYB5R1, DAG1, DALRD3, DCAF1, DCLRE1C, DHTKD1, DNAH1, DNAJB8, DNASE1L1, DOCK3, DSTYK, DUSP7, DUSP9, DYRK3, EBP, ECHDC3, EEFSEC, EFCC1, EIF2D, ELF3, ELK1, ELK4, EMD, ERAS, ETNK2, FAM107B, FAM171A1, FAM50A, FBH1, FBXW12, FCAMR, FCMR, FLNA, FMOD, FOXP3, FRMD4A, FTSJ1, G0S2, GATA1, GATA2, GATA3, GDI1, GDI2, GLOD5, GLT8D1, GLYCTK, GMPPB, GNAI2, GNAT1, GNL3, GOLT1A, GP9, GPKOW, GPR37L1, GPR62, GRIPAP1, GRM2, GSK3B, H1-10, HACD1, HACD2, HDAC6, HEG1, HEMK1, HHAT, HIPK1, HMCES, HSD11B1, HSPA14, HYAL1, HYAL2, HYAL3, IFRD2, IFT122, IHO1, IL10, IL15RA, IL19, IL20, IL24, IL2RA, IMPDH2, INKA1, IP6K1, IP6K2, IPO9, IQCF1, IQCF5, IRF6, ITGA8, ITGB5, ITIH1, ITIH2, ITIH3, ITIH4, ITIH5, ITIH6, JADE3, KALRN, KBTBD12, KCND1, KCNH1, KDM5B, KIN, KLF15, KLHDC8A, KLHDC8B, KLHL12, LAMB2, LAMB3, LAX1, LEMD1, LGR6, LMOD1, LPGAT1, LRRN2, LSMEM2, MANF, MAP4, MAPKAPK2, MAPKAPK3, MBD4, MCM10, MCM2, MDM4, MECP2, MEIG1, MGLL, MINDY3, MON1A, MST1, MST1R, MUC13, MYBPH, MYLK, MYOG, NAV1, NCKIPSD, NDUFAF3, NDUFB11, NEK2, NEK4, NET1, NFASC, NICN1, NISCH, NME6, NMT2, NPRL2, NT5DC2, NUAK2, NUCKS1, NUDT5, OLAH, OPN1LW, OPN1MW2, OPTC, OPTN, OSBPL11, OTUD5, P4HTM, PARP3, PBRM1, PCBP4, PCSK1N, PFKFB1, PFKFB2, PFKFB3, PFKFB4, PHF7, PHYH, PIGR, PIK3C2B, PIM2, PLEKHA6, PLP2, PLXNA1, PLXNA2, PLXNA3, PLXNB1, PLXND1, PM20D1, PNCK, POC1A, PODXL2, PORCN, PPFIA4, PPM1M, PPP1R12B, PPP1R15B, PQBP1, PRELP, PRICKLE3, PRKAR2A, PRKCQ, PROSER2, PRPF18, PTER, PTPN7, QARS1, QRICH1, RAB29, RAB43, RAB7A, RABIF, RAD54L2, RASSF1, RBBP5, RBM10, RBM17, RBM3, RBM5, RBM6, RCOR3, RD3, REN, RGN, RHO, RHOA, RNF123, RNPEP, ROPN1, ROPN1B, RP2, RPN1, RPP38, RRP9, RSU1, RUMY1, RUVBL1, SEC61A1, SEC61A2, SEMA3B, SEMA3F, SEMA3G, SEPHS1, SERTAD4, SFMBT1, SFMBT2, SHISA4, SHISA5, SLC12A8, SLC25A20, SLC26A9, SLC30A1, SLC35A2, SLC38A3, SLC38A5, SLC41A1, SLC41A3, SLC45A3, SLC60A1, SLC9A7, SNX4, SOX13, SPACA5, SPACA5B, SPCS1, ST8SIA6, STAB1, STIMATE, SUV39H1, SUV39H2, SYN1, SYP, SYT14, SYT2, TAF3, TAFAZZIN, TASOR2, TBC1D25, TCTA, TEX264, TFE3, TIMM17A, TIMM17B, TIMP1, TKTL1, TMCC1, TMCC2, TMEM115, TMEM183A, TMEM81, TMEM89, TNNC1, TPRA1, TRAF3IP3, TRAF5, TRAIP, TRDMT1, TREX1, TUBAL3, TUSC2, TXNRD3, UBA1, UBA7, UBE2T, UCMA, UCN2, UCN3, UMPS, UPF2, UQCC5, UQCRC1, UROC1, USP11, USP19, USP4, USP6NL, UTP25, UXT, VIM, WAS, WDR13, WDR45, WDR6, WDR82, YOD1, ZC3H11A, ZCCHC13, ZMYND10, ZNF148, ZNF182, ZXDC

Column: 1471-2148-9-207-S2.xls-Clean-Human_Paralog_Ensembl_Gene_ID
Genes (519): ABHD14B, ACADVL, ADIPOR2, ADORA2A, ADORA2B, ALAS2, ALDH16A1, ALDH1A1, ALDH1A2, ALDH1A3, ALDH1B1, ALDH1L2, ALDH2, ALDH5A1, ALDH8A1, ALDH9A1, ARL6IP5, ARL8B, ASB11, ASB5, ASB9, ATG16L1, ATP2B1, ATP2B2, ATP2B3, ATP6AP1, AVPR1A, AVPR2, BTG1, BTG3, BTG4, C1QL1, C1QL2, C1QL4, CABP1, CABP2, CABP4, CABP5, CABP7, CACNA1A, CACNA1B, CACNA1C, CACNA1D, CACNA1E, CACNA1S, CACNA2D1, CALM1, CALM2, CALM3, CALML3, CALML5, CALML6, CALN1, CAMK1, CAMK1D, CD300A, CD300C, CD300E, CD300LB, CD300LD, CD300LF, CDC25B, CDC25C, CDC42, CDNF, CELF1, CELF3, CELF4, CELF5, CELF6, CHCHD3, CHI3L1, CHI3L2, CHIA, CHIT1, CHST10, CHST11, CHST12, CHST2, CHST8, CHST9, CIRBP, CNBP, CNGB1, CNGB3, COPA, COPB2, CORO1B, CORO1C, CORO6, CTSD, CTSE, CUL7, CUL9, CYB561D1, CYB5R2, CYB5R3, DBI, DNAH10, DNAH11, DNAH14, DNAH17, DNAH2, DNAH3, DNAH6, DNAH7, DNAH9, DNAJB2, DNAJB6, DNAJB7, DNASE1, DNASE1L2, DNASE1L3, DOCK4, DTL, DUSP6, DUSP7, DUSP9, DYRK2, EHF, ELF5, ELK1, ELK3, ELK4, EPYC, ERF, ERG, ETNK1, ETS1, ETS2, ETV1, ETV3, ETV4, FAM107A, FAM171A2, FAM50B, FCAMR, FEV, FLI1, FRMD4B, G2E3, GABPA, GATA1, GATA2, GATA3, GATA4, GATA5, GATA6, GDI1, GDI2, GLT8D2, GNA11, GNA12, GNA13, GNA14, GNA15, GNAI1, GNAI2, GNAI3, GNAL, GNAO1, GNAQ, GNAS, GNAT1, GNAT2, GNAT3, GNAZ, GNL3L, GOLT1B, GPR37, GPRC6A, GPX2, GPX3, GPX6, GRM3, GRM4, GRM6, GRM7, GRM8, GSK3A, HACD1, HACD2, HDAC1, HDAC10, HDAC2, HDAC3, HDAC4, HDAC5, HDAC7, HDAC8, HDAC9, HECTD2, HECTD3, HNRNPK, HSD11B1L, HSPA13, HSPA1A, HSPA1B, HSPA1L, HSPA2, HSPA5, HSPA6, HSPA8, HSPA9, HUWE1, HYAL1, HYAL2, HYAL3, HYAL4, IFRD1, IGF2BP1, IGF2BP2, IGF2BP3, IL19, IL20, IL24, IMPDH1, INAVA, IP6K1, IP6K2, IP6K3, IQCF1, IQCF2, IQCF5, IQCF6, IRF5, ITCH, ITGA5, ITGAV, ITIH1, ITIH2, ITIH3, ITIH4, KAZN, KCND2, KCND3, KCNH2, KCNH3, KCNH4, KCNH5, KCNH6, KCNH7, KCNH8, KERA, KLHDC8A, KLHDC8B, L3MBTL1, L3MBTL2, L3MBTL3, L3MBTL4, LALBA, LGR4, LGR5, LYZ, LYZL1, LYZL2, LYZL4, MANF, MBTD1, MGAT4C, MITF, MON1B, MYF6, NAPSA, NEDD4, NEDD4L, NEK3, NME5, NMT1, NT5DC3, OGN, OPN1LW, OPN1MW2, OPN1SW, OPN3, OSBPL10, OSBPL1A, OSBPL2, OSBPL3, OSBPL6, OSBPL7, OSBPL9, OVGP1, OXTR, PCBP1, PCBP2, PCBP3, PFKFB1, PFKFB2, PFKFB3, PFKFB4, PGC, PIGR, PIM1, PIM3, PLEKHA5, PLXNA1, PLXNA2, PLXNA3, PLXNA4, PMPCB, POC1B, PPFIA1, PPFIA2, PPFIA3, PPFIBP1, PPFIBP2, PPM1A, PPM1B, PPM1E, PPM1F, PPM1H, PPM1J, PRKAR1A, PRKAR1B, PRKAR2A, PRKAR2B, PRKCD, PRPF4, RAB19, RAB32, RAB38, RAC1, RAC2, RAC3, RASSF1, RASSF3, RBM10, RBM5, RBM6, RCOR1, RCOR2, REN, RHO, RHOB, RHOC, RHOD, RHOF, RHOG, RHOH, RHOJ, RHOQ, RHOU, RHOV, RND1, RND2, RND3, RNF14, RNF217, RNF31, RNPEPL1, ROPN1, ROPN1B, ROPN1L, RUMY2, RUMY4, RUVBL2, SCMH1, SCML2, SCML4, SCN10A, SCN1A, SCN2A, SCN3A, SCN4A, SCN5A, SCN8A, SCN9A, SEC61A1, SEC61A2, SEMA3A, SEMA3B, SEMA3C, SEMA3D, SEMA3E, SEMA3F, SEMA3G, SEMA4B, SEMA4C, SEMA4D, SEMA4F, SEMA4G, SEMA6A, SEMA6B, SEMA6C, SEMA6D, SEPHS2, SFMBT1, SFMBT2, SGSM1, SGSM2, SLC25A20, SLC25A29, SLC25A45, SLC25A47, SLC25A48, SLC35A1, SLC35A3, SLC38A1, SLC38A2, SLC38A3, SLC38A4, SLC38A5, SLC38A6, SLC41A1, SLC41A2, SLC41A3, SLC9A1, SLC9A2, SLC9A3, SLC9A4, SLC9A5, SLC9A6, SLC9A8, SLC9A9, SMURF1, SMURF2, SNRNP40, SOCS2, SPACA3, SPACA5, SPACA5B, SPAM1, ST8SIA1, ST8SIA5, STRN4, SUV39H1, SUV39H2, SYNPR, SYPL1, SYPL2, SYT1, SYT16, SYT5, TBC1D26, TBC1D28, TBL1X, TBL1XR1, TBL1Y, TFEB, TFEC, TIMM17A, TIMM17B, TIMP2, TIMP3, TIMP4, TKT, TKTL2, TLE2, TMCC1, TMCC2, TMCC3, TNNC1, TNNC2, TRAF1, TRAF2, TRAF3, TRAF4, TREX2, TUBA1A, TUBA1B, TUBA1C, TUBA3C, TUBA3D, TUBA3E, TUBA4A, TUBA8, TWF1, TXNRD1, TXNRD2, UBA1, UBA3, UBA6, UBA7, UBE2A, UBE2B, UBE2D1, UBE2D2, UBE2D3, UBE2D4, UBE2E1, UBE2E2, UBE2E3, UBE2N, UBE3A, UBE3C, UCHL5, USP10, USP11, USP12, USP15, USP19, USP2, USP20, USP22, USP31, USP32, USP33, USP34, USP4, USP40, USP46, USP47, USP6, USP7, USP9X, USP9Y, WASF1, WASF2, WASF3, WASL, WDR26, WDR45B, WDR82, WWP1, WWP2, ZCCHC13, ZXDA, ZXDB

Column: 1471-2148-9-207-S3.xls-Original_Alignment-Human_Associated_Gene_Name
Caption: families with conserved synteny across the GATA loci. We first described genes syntenic with GATA12**3**  Additional file 3Table of GATA456 syntenic genes. ENSEMBL Gene IDs, chromosomal location, and gene start is given for the human gene for each gene included in the GATA456 region, as well as the human paralog, annotations, and orthologs annotations in seven vertebrate species  Click here for file
Genes (94): ABHD16B, ABHD3, ADRM1, ANKRD29, ARFGAP1, ARFRP1, BHLHE23, BIRC7, BLK, C8orf74, CABLES1, CABLES2, CABYR, CHRNA4, COL20A1, COL9A3, CTSB, DNAJC5, EEF1A2, ESCO1, FAM167A, FDFT1, FNDC11, GATA4, GATA5, GATA6, GID8, GMEB2, GREB1L, HRH3, HRH4, IMPACT, KCNQ2, LAMA3, LAMA5, LKAAEAR1, LSM14B, MIB1, MRGBP, MSRA, MTG2, MTMR9, MYT1, NEIL2, NKAIN4, NPC1, NTSR1, OGFR, OPRL1, OSBPL1A, OSBPL2, PCMTD2, PPDPF, PPP1R3B, PRPF6, PRSS55, PSMA7, PSMA8, PTK6, RBBP8, RBBP8NL, RGS19, RIOK3, RMC1, ROCK1, RP1L1, RPS21, SAMD10, SLC17A9, SLC35D4, SLC35G5, SLCO4A1, SNRPD1, SOX18, SOX7, SRMS, SS18, SS18L1, STMN3, TAF4, TAF4B, TCEA2, TCFL5, TNFRSF6B, TNKS, TPD52L2, TTC39C, UCKL1, XKR6, YTHDF1, ZBTB46, ZGPAT, ZNF512B, ZNF521

Column: 1471-2148-9-207-S3.xls-Original_Alignment-Human_Ensembl_Gene_ID
Genes (95): ABHD16B, ABHD3, ADRM1, ANKRD29, ARFGAP1, ARFRP1, BHLHE23, BIRC7, BLK, C8orf74, CABLES1, CABLES2, CABYR, CHRNA4, COL20A1, COL9A3, CTSB, DEFB135, DEFB136, DNAJC5, EEF1A2, ESCO1, FAM167A, FDFT1, FNDC11, GATA4, GATA5, GATA6, GID8, GMEB2, GREB1L, HELZ2, HRH3, HRH4, IMPACT, KCNQ2, LAMA3, LAMA5, LKAAEAR1, LSM14B, MIB1, MRGBP, MSRA, MTG2, MTMR9, MYT1, NEIL2, NKAIN4, NPC1, NTSR1, OGFR, OPRL1, OSBPL1A, OSBPL2, PCMTD2, PPDPF, PPP1R3B, PRPF6, PRSS55, PSMA7, PSMA8, PTK6, RBBP8, RBBP8NL, RGS19, RIOK3, RMC1, ROCK1, RP1L1, RPS21, SAMD10, SLC17A9, SLC35D4, SLC35G5, SLCO4A1, SNRPD1, SOX18, SOX7, SRMS, SS18, SS18L1, TAF4, TAF4B, TCEA2, TCFL5, TNKS, TPD52L2, TTC39C, UCKL1, XKR6, YTHDF1, ZBTB46, ZGPAT, ZNF512B, ZNF521

Column: 1471-2148-9-207-S3.xls-Original_Alignment-Human_Paralog_Ensembl_Gene_ID
Genes (146): ABHD1, ABHD16A, BHLHE22, BIRC2, BIRC3, CABLES1, CABLES2, CHRFAM7A, CHRNA1, CHRNA10, CHRNA2, CHRNA3, CHRNA5, CHRNA6, CHRNA7, CHRNA9, CHRNB1, CHRNB2, CHRNB3, CHRNB4, CHRND, CHRNE, CHRNG, COL9A1, COL9A2, DEFB109B, DEFB121, DEFB123, DEFB124, DNA2, DNAJC5B, DNAJC5G, EEF1A1, ESCO2, FAM167B, GATA1, GATA2, GATA3, GATA4, GATA5, GATA6, GMEB1, GPN1, GREB1, GSPT1, GSPT2, HRH3, HRH4, IGHMBP2, KCNQ1, KCNQ3, KCNQ4, KCNQ5, LAMA3, LAMA5, MIB2, MOV10, MOV10L1, MTM1, MTMR1, MTMR10, MTMR11, MTMR12, MTMR2, MTMR6, MTMR7, MTMR8, MYT1L, NKAIN1, NKAIN2, NKAIN3, NPBWR2, NPC1L1, NTSR2, OGFRL1, OPRD1, OPRK1, OPRM1, OSBPL10, OSBPL11, OSBPL1A, OSBPL2, OSBPL3, OSBPL6, OSBPL7, OSBPL9, PCMTD1, PPP1R3C, PSMA2, PSMA4, PSMA5, PSMA7, PSMA8, RGS1, RGS13, RGS16, RGS17, RGS18, RGS2, RGS20, RGS4, RGS5, RGS8, RIOK1, ROCK2, SAMD12, SBF1, SBF2, SLC35G3, SLCO1A2, SLCO1B1, SLCO1B3, SLCO1C1, SLCO2A1, SLCO2B1, SLCO3A1, SLCO4C1, SLCO5A1, SLCO6A1, SS18, SS18L1, SS18L2, SSTR1, SSTR2, SSTR4, SSTR5, ST18, STMN1, STMN2, STMN4, TAF4, TAF4B, TCEA1, TCEA3, TPD52, TPD52L1, TPD52L3, UCK1, UCK2, UPF1, XIAP, XKR4, YTHDF2, YTHDF3, ZNF423, ZNFX1
